Paper: PMC7029050
Gene lists read by software from the paper's tables and supplementary files (Rummagene). Names were converted to human gene symbols, whatever the organism studied; row order is not kept.

Column: main.nxml--Gene
Caption: IBS-D and six candidate SNVs for the DD were identified (Fig. 2B and C; **Table 2**)  Identified candidate SNVs in IBS-pool or DD-pool through pooled-WESCOL6A1FAM129ASSPOSYT8ANKRD11RECQL4SLC7A6OSCOMTEDN3
Genes (8): EDN3 SYT8 COL6A1 NIBAN1 COMT ANKRD11 RECQL4 SLC7A6OS
